Source: Rummagene, which extracts columns of genes from supplementary tables. Genes are given as human symbols even where the study used another organism, and not in the table's order.

Genes (5): C2, C3, C4A, C5, C6
Column: fpls-15-1459886.nxml-Table_2-Group_name

Paper: PMC11471546
